Paper: PMC5386661
Source: Rummagene, which extracts columns of genes from supplementary tables. Genes are given as human symbols even where the study used another organism, and not in the table's order.

Column: oncotarget-08-18949-s003.docx-0-Gene_Symbol
Genes (131): A2M, ACVR1C, ADRA2A, ADRB2, AGT, ALCAM, AMIGO2, AMTN, ANKRD29, ARHGAP10, ARSJ, ASGR1, ATP1B1, AUTS2, BCHE, BMERB1, CA12, CA13, CACNA1D, CAPS2, CD86, CDH26, CEP126, CHST2, CLIC5, CPAMD8, CRYM, DBP, DMKN, DOCK10, DSC1, DSEL, EGLN3, EGR1, ELL2, EMP1, ENTPD8, ERICH5, ETV5, FBXL7, FGF12, FMO5, FOXN4, GALNT7, GSN, HIP1R, HMBOX1, HTRA1, IFI27L2, IFITM1, IGF2, IL15, ITGA1, ITGB8, JCAD, KCNK13, KCNN4, KCTD12, KRT17, LAMA3, LAMB3, LEFTY1, LHFPL2, LUM, MAB21L4, MAP1B, MATN2, MET, MGP, MMP1, MMP10, MRAP2, MRC2, MSMB, MYB, MYOF, NAB1, NAV2, NNMT, NOVA1, NR5A2, NTN4, OPRK1, OR51E1, OR51E2, P3H2, PCDHB10, PCDHB9, PDE4DIP, PHLDA2, PLOD2, PLPP4, PLSCR1, PRKCD, PSMB8, QSOX1, RCAN2, RGS5, RHOH, RIMS1, RIPOR2, RNLS, ROR2, S100A14, SATB1, SELENOW, SGK1, SHC4, SIPA1L2, SLC16A3, SLC67A1, SLC9A9, SLPI, SORD, SOX9, SPART, SPINK1, SPTLC3, SULF1, SYCE2, SYTL2, TFRC, THSD7A, TNFRSF11B, TRIM2, TSPAN8, TYRP1, UGT1A6, UNC5B, UST, ZYG11A

Column: oncotarget-08-18949-s002.docx-0-Gene_symbol
Genes (178): ADGRV1, ADRA1A, AGR2, AK5, AKAP5, AMIGO2, AMOTL1, AMY1A, ANKRD16, APCDD1, ARHGEF3, ATP11C, ATP8A1, ATXN1, BCAS1, BCOR, BEX1, CA13, CALCRL, CAMK1D, CAMK2N1, CAPS2, CARTPT, CCDC80, CCDC82, CD24, CERK, CHN1, CLUL1, CNTNAP3, COBL, COL5A2, COLEC12, CP, CPQ, CRIP2, CRISPLD1, CRYM, CSMD1, CTNNA3, DAB1, DAPK1, DAPK2, DDC, DMGDH, DPYD, DST, EFNA5, ELOVL4, ENO2, ENPP5, EPAS1, EPB41L4A, ERV3-1, FBXL2, FOSL2, FRAS1, FSTL1, FZD4, GAB1, GAB3, GALNT10, GARNL3, GLIPR1L2, GPR63, GPRC5B, GRIK1, HACD1, HOXC9, HS6ST2, ICA1L, ID1, ID2, ID3, IGFBP3, IL6ST, INTU, ITPR1, JAG1, KCNC2, KCNJ13, KCNMB4, KMT2C, LAMB1, LEF1, LGR4, LRRC7, LRRN1, MAP1B, MCTP1, MDGA1, MET, MSRB3, MTSS1, MTUS1, MYOZ1, MYRIP, NAB1, NCALD, NECTIN3, NEDD9, NELL2, NFIL3, NIPSNAP3B, NLGN1, NPTN, NR5A2, NRG3, NTN4, NTNG1, OFD1, OPRK1, OR13C2, OR13C5, OSBPL6, P3H2, PCDH11X, PCDHB10, PCDHB13, PCDHB14, PDE4DIP, PEBP4, PIPOX, PLA2G2A, PLCH1, PLXDC2, PNMA2, PRKG2, PRSS23, PTCH1, PTPRK, QKI, RIMS1, RNF182, RNF217, ROR2, RTN4RL1, SAMD8, SCD5, SCUBE2, SEMA6A, SERPINI1, SGK1, SHC4, SI, SLC44A3, SLIT1, SLITRK3, SNRK, SOS1, SPRY4, ST3GAL5, ST6GALNAC5, STBD1, STON1-GTF2A1L, STON2, SUSD4, SYTL2, TAS2R3, TAS2R31, TAS2R38, TAS2R4, TENM2, TMEM38B, TMEM59L, TRIM45, TRPC1, TSHZ3, TSPAN12, TSPAN7, TYRP1, USP25, VAMP4, VIM, VIPR2, VN1R1, ZBTB20, ZFHX4
